Source: Rummagene, which extracts columns of genes from supplementary tables. Genes are given as human symbols even where the study used another organism, and not in the table's order.

Genes (5): ATF4, DDIT3, GAPDH, HSPA5, IL6
Column: 13287_2020_Article_1732.nxml--Gene
Caption: (TaKaRa, Dalian, China) according to the manufacturer’s standard protocol, and then transcribed in a **1**  Primer sequence informationIL-6IL-8GRP78IRE1αATF4CHOPXBP1uXBP1sGAPDH

Paper: PMC7268771
